Paper: PMC12247058
Source: Rummagene, which extracts columns of genes from supplementary tables. Genes are given as human symbols even where the study used another organism, and not in the table's order.

Column: S2056472425100653sup002.xlsx-Suppl_Table_2-Gene_Name; S2056472425100653sup002.xlsx-Suppl_Table_4-Gene
Genes (113): ANXA5 FGF19 HIVEP3 CCND1 ALX4 HIVEP2 TPT1 ERCC4 TCF7L2 COPB1 AFF3 CSF1 SPTB POLR1D BCL2 NF1 DGAT1 ESR2 LONRF1 FRAT1 FNDC3B RAB27B NR1H3 PLD1 FAF1 MTOR DGKG SOAT1 XKR6 CDH18 VDR ABCB9 DAG1 PTPRS MUC21 GIPR ANO6 LRP12 KIF3C USP4 EBF2 CAP1 MVK TUBA4A GLO1 CLDN5 FLI1 PTEN UBA7 CYTH1 BCAM ECE1 EGLN3 EPCAM RABEP2 BCL2L11 VAV2 CCND3 SOCS2 MUC1 PRDX5 PIK3R1 LTBP1 ORAI1 APC ANK1 NPC2 PREX1 AKTIP PRKCH RNF213 KLHL21 PRKAG2 FOXP1 RPS6KA1 TGFA THRB MAP3K11 UNC13D PRC1 STK17B CASP8AP2 EHD4 PSMA3 CDKN1B RPS6KA4 EMB ITPR3 DOCK4 LRRN2 COMMD7 HOOK2 YKT6 CALCOCO2 PAFAH1B1 ATP6V1B2 BDKRB2 VEGFA TTC8 CSE1L TRIO NEDD4L BMF SSPN ADARB1 LPL TANK ACVR1C STAT3 MITF FRAT2 FCF1 CCM2
